Paper: PMC5625025
Source: Rummagene, which extracts columns of genes from supplementary tables. Genes are given as human symbols even where the study used another organism, and not in the table's order.

Column: fmicb-08-01833.nxml--Neighbors
Caption: Table **1**  List of lncRNAs deregulated in HCV-infected cellsCMPK2, RSADGBP clusterIRF1ISG15BST2IL6IGF2SOCS2ITPR1MYC
Genes (8): BST2, IGF2, IL6, IRF1, ISG15, ITPR1, MYC, SOCS2
